Paper: PMC6405313
Gene lists read by software from the paper's tables and supplementary files (Rummagene). Names were converted to human gene symbols, whatever the organism studied; row order is not kept.

Column: 41436_2018_266_MOESM3_ESM.xlsx-TableS13-Table_S14_Genes_with_secondary_variants_associated_with_skeletal_muscular_cardiovascular_or_renal_disease
Caption: skeletal, muscular, cardiovascular, or renal disorders, as classified in the human disease network (Table S**14**)  Supplementary Table 14
Genes (49): ABCC9 ACE ACTN4 ADD1 ALOX5 ANK2 CACNA1S CAPN3 CHRNE CILP COL6A1 DMD DSP DYSF FBN1 FGFR1 FLNA FLNB GLI3 INVS JAG1 KCNH2 LARGE1 LBR MCM6 MYH2 MYH6 MYH7 NOS3 NOTCH3 NPHP3 NPR2 PHKA1 PKD2 PRKAG2 ROR2 RYR1 RYR2 SCN4A SCN5A SGCA SLC12A3 SLC22A12 SLC4A1 SLC5A2 SOX9 TBX4 TRPC6 TRPM6

Column: 41436_2018_266_MOESM5_ESM.xlsx-Sheet1-Unnamed_5
Caption: Supplementary Table 19
Genes (331): ABCC8 ACACB ACAD9 ACHE ACO1 ADCY3 ADCY8 AHNAK AKT1 ANKRD11 ANKRD28 ANXA6 AOX1 AP3D1 ARAP1 ARHGEF2 ARID2 ATP2B4 AUTS2 AVIL BAZ2B BBS2 BCKDHA BOC CA12 CACNB1 CADPS CAMSAP1 CAPN3 CARMIL1 CASP2 CASZ1 CBS CC2D2A CDH23 CDH5 CELSR1 CEP97 CHD4 CHD6 CHD7 CHRNA2 CHSY1 CILP CLCN4 CLEC16A CLIP1 CLK3 CNOT1 CNOT3 COL14A1 COL17A1 COL6A6 COPA CPS1 CRAT CRYL1 CUL7 CUX1 DAB2IP DDX47 DENND3 DGKD DHCR7 DIP2A DIPK1B DLG2 DLGAP2 DMD DMXL1 DNAH2 DOCK10 DOCK3 DOCK7 DOT1L DPY19L3 EBF2 ECE2 EDC4 EHMT1 ELAC2 EML4 EML6 ENGASE EP300 EPB41 EPHA2 EPHA3 EPHA5 ERBB4 ERCC3 ESRRG FAM120A FASN FBN2 FBXO11 FBXO31 FBXW5 FCSK FDFT1 FLNB FMNL3 FNBP1L FNDC3B FOXP4 FRY FRYL GAPVD1 GCN1 GFPT2 GLB1L2 GLI3 GOLGA3 GRID2 GRIK1 GRIK2 GRM7 HAL HERC1 HERC2 HIP1 HMCN1 IARS1 IBTK IQGAP1 IQSEC3 IREB2 IRX6 ITGA11 ITGA3 ITGA9 ITGB3 ITPR2 ITSN1 JAKMIP2 KCNH6 KCNJ16 KDM5B KEL KIAA1549L KIFC3 KIRREL3 KLHL17 LAMA3 LAMB2 LAMC1 LBR LMTK2 LOXL2 LPIN1 LPIN2 LRBA LRP1 LRP2BP LRP5 LRRC7 LRRK1 MACF1 MAGI1 MAP2 MAP3K10 MAP3K5 MAP4K2 MAP4K4 MAPK7 MARCHF6 MBD5 MCCC1 MCM3AP MEGF11 MGAT5 MICALL1 MMP15 MON1B MPRIP MSH6 MTA3 MTIF2 MYH10 MYH13 MYH2 MYH9 MYO18A MYO1B MYO1C MYO7A MYO9A NALCN NAV3 NCKAP5L NCOA5 NEMF NEO1 NFASC NFATC1 NFKBIZ NIBAN2 NISCH NIT2 NLGN1 NOS1 NOS3 NPR2 NR1H3 NSD2 NT5DC2 NUAK2 NUP205 ODF2 OLFM3 PAPPA PAPPA2 PARD3 PAX7 PCDHGC3 PCSK2 PDE4D PEX5L PFKFB1 PHKG1 PHLDB1 PIGO PKP4 PLAA PLCG1 PLCH1 PLEKHM2 POLR3A POLR3B PRDM4 PREP PRF1 PRKCI PRKCSH PRMT7 PSD PSKH1 PTCH1 PTCHD4 PTK7 PTPRE PTPRG RALGAPB RAPGEF2 RAPGEF4 RAPGEF6 RASA2 RASGRF1 RBL1 RBM27 RCC2 RELN RIMS1 RIPK1 RNF10 RPA1 RPTOR RRP12 RYR2 SAMD4B SATB1 SCARA3 SCN5A SCUBE2 SEC24C SF3B1 SF3B2 SGSM2 SIK3 SLC12A1 SLC12A3 SLC12A4 SLC12A9 SLC25A13 SLC27A3 SLC41A1 SLC45A4 SLC4A10 SLC4A7 SLC6A19 SLC8A1 SLIT3 SLMAP SMG9 SMO SPG7 SPTB SPTBN1 SRC ST18 STARD13 STIM2 STRIP2 STX4 TAT TBC1D23 TENM4 TIAM1 TINAGL1 TIPARP TJP1 TLE4 TMEM161A TMEM168 TMOD3 TNRC6C TOM1L1 TRIM23 TRIP12 TTC13 TULP4 TWF2 UBN2 UBR2 UBR3 UBR4 UNC5B USP13 USP24 USP47 VDR VPS13D VPS35L VWA8 WDR59 XAB2 XYLT1 YIF1A ZNF142 ZNF532 ZSWIM5

Column: 41436_2018_266_MOESM2_ESM.xlsx-TableS15-Unnamed_2
Caption: who inherited the same pathogenic variant in genes recurrently disrupted in neurodevelopmental disorders (Table S**12**)  Supplementary Table 12
Genes (53): ADNP ANK2 ANKRD11 ARID1B ASH1L ASXL3 AUTS2 CASK CHD2 CHD7 CSMD1 CTNNA3 DIP2A DLG2 DMD DPP6 DPYD DSCAM DYRK1A EFTUD2 EHMT1 EP300 GRIN2B HIVEP3 ITSN1 KATNAL2 KCNQ2 KDM6B LAMA2 LRP2 MED13L MYH10 MYT1L NBEA NCKAP1 NEDD9 NFIA NRXN1 NSD1 PHF2 RALGAPB RIMS1 SCN1A SCN2A SETBP1 SETD5 SLC2A1 TCF7L2 TNRC6B TRIO TTN WAC WDFY3
